Paper: PMC6163039
Gene lists read by software from the paper's tables and supplementary files (Rummagene). Names were converted to human gene symbols, whatever the organism studied; row order is not kept.

Column: NIHMS78796-supplement-Supplementary_table_2.xlsx-Sheet1-GeneID; NIHMS78796-supplement-Supplementary_table_2.xlsx-Sheet1-symbol
Caption: upregulated genes in the tumour edge associate with stromal cells and the extracellular matrix (**Supplementary Table 2**)
Genes (90): CXCL14, TEDC1, CYS1, FBXL6, BDKRB2, NDUFS8, CLIC5, COL1A2, PTPRR, TENT5A, CABP7, BMF, VLDLR, MUC13, GBE1, LCN15, RPS6KA5, FST, WDR62, CEACAM1, IGFBP7, ANTKMT, VIM, COL1A1, COL3A1, P4HA1, GAS2L1, PRR15L, TNC, HAGHL, LOXL1, TRIM47, H2AX, BASP1, ACTA1, PDK1, CDH24, PLIN2, LOXL4, MYH2, ITLN1, ACTA2, F2RL1, DNAJB9, TROAP, HILPDA, ADM5, PLOD2, PIF1, CA2, CDH11, ABCA5, MMP10, FBXO2, PARM1, LRFN4, NAA10, MROH6, CCN1, KLF10, PAG1, IL6R, NRN1, FN1, PGK1, COL4A1, EXOSC4, MMP2, PPFIA4, CRIP2, ATAD3B, PGP, IL1RAP, FBN1, MYL9, RGS4, NDRG1, RECQL4, CTXN1, LYZ, TIMP3, TONSL, COL12A1, C6, CEACAM5, CLDN18, BNIP5, FAM13A, ARLN, BNIP3L
